Source: Rummagene, which extracts columns of genes from supplementary tables. Genes are given as human symbols even where the study used another organism, and not in the table's order.

Genes (5): ATP5F1B, IDH2, OPA1, PPIF, SOD2
Column: fphar-16-1652296.nxml-TABLE_1-Protein_substrate

Paper: PMC12441209
